Gene lists read by software from the paper's tables and supplementary files (Rummagene). Names were converted to human gene symbols, whatever the organism studied; row order is not kept.

Genes (529): ABCC6, ABLIM1, ACAA2, ACKR1, ACOT7, ACTB, ADAM28, ADH1B, ADH1C, ADH7, ADIRF, ADORA2B, AGR2, AKR1C1, AKR1C2, AKR1C3, ALCAM, ALDH1A1, ALDH1L1, ALDH3A1, ALDH3A2, ALDH3B1, ALOX15, ANG, ANGPT2, ANK3, ANKMY1, ANOS1, ANP32A, ANXA1, ANXA11, ANXA4, APEX1, APOD, AQP1, ARHGEF28, ASCL1, ASNS, ATP12A, ATP6V0A4, ATP6V0B, ATP6V0E2, AURKA, AZGP1, B9D1, BAG3, BEX3, BIRC5, BLVRB, BRD7, BTG3, BUB1, BUB1B, C3, C6, CACNA1A, CADM1, CAMK2B, CAPN2, CARS1, CASP8AP2, CAST, CBFA2T2, CBFB, CBR3, CBX1, CCL11, CCL19, CCNA2, CCNB1IP1, CCNB2, CCNE2, CCNO, CCT2, CDC20, CDC25B, CDC7, CDH2, CDK2, CDK4, CDK5R1, CDKN2A, CDKN3, CDS1, CELSR1, CENPA, CENPE, CENPF, CES1, CES2, CETN2, CFAP45, CFD, CFH, CHGB, CHL1, CHN1, CIB1, CKS1B, CKS2, CLCA2, CLDND1, CLU, CNOT7, COCH, COL16A1, COL1A1, COL4A1, COL5A2, COL6A3, COTL1, CP, CRIP1, CRMP1, CRYM, CSE1L, CSRP2, CST3, CSTA, CTPS1, CTSH, CX3CL1, CXADR, CXCL1, CXCL14, CYB5R2, CYP2C18, CYP2F1, CYP2J2, CYP4B1, DBF4, DDC, DDR1, DDX39A, DEK, DHCR24, DHCR7, DHRS3, DHRS9, DHX15, DIAPH2, DKC1, DLK1, DMD, DNAAF11, DNAH9, DNAI1, DNAI2, DNALI1, DNMT1, DPT, DUOX1, DYNC1I1, EEF1E1, EFNB2, ELF3, ENDOG, ENO2, ENTPD3, EPAS1, EPB41L3, EPB41L4B, EPCAM, EPHX1, EPHX2, ERBB2, ESPL1, ETV5, EZH2, EZR, F13A1, F3, FABP6, FADS1, FADS2, FAM107A, FANCG, FAT2, FBLN1, FBXO5, FEN1, FGF9, FGFR2, FGFR3, FHL1, FKBP3, FMO3, FOLR1, FOXG1, FOXJ1, FUS, FXYD3, FYCO1, FYN, GALC, GALNT6, GAPDH, GCH1, GGH, GINS2, GMNN, GNA14, GNB1, GPR87, GPX3, GRP, GSTA1, GSTA3, GSTK1, H1-10, H2AZ1, HCAR3, HCLS1, HDAC2, HDAC4, HDGFL3, HLA-E, HLF, HLTF, HMGB1, HMGB3, HMOX1, HNRNPA0, HOXB5, HOXB6, HOXB7, HPRT1, HS2ST1, HSPA13, ID2, ID4, IDS, IFRD1, IFT27, IFT88, IGF2R, IK, IL17RB, IL33, ILF2, INA, INHBA, INSM1, IRF6, ISL1, ITGB4, IVNS1ABP, KIF11, KIF15, KIF20A, KIF4A, KIF5C, KLK11, KRT15, KRT5, LAMB3, LAPTM4B, LCN2, LEPR, LGALS1, LHX2, LIMK2, LMNB1, LMOD1, LOXL2, LSM2, LSM7, LTF, LXN, LY75, LYN, LZTFL1, MAD2L1, MAGED4B, MAK, MAOB, MAP1A, MAPRE2, MARCKSL1, MB, MCM2, MCM3, MCM5, MCM6, MEST, MIA, MIPEP, MMP12, MMP3, MRPL40, MSH2, MSH3, MSH6, MSMB, MTHFD2, MYCBP, MYL6B, MYO5C, MYOF, NAE1, NAT1, NCAM1, NCAPG, NCBP1, NDC80, NEK2, NELL1, NHERF1, NIBAN1, NID2, NKX3-1, NME2, NME5, NME7, NMU, NOL4, NOVA1, NRCAM, NSD2, NTS, NUCB2, NUPR1, NUSAP1, NUTF2, ODC1, ORAI3, OXTR, PAFAH1B3, PAICS, PARP1, PARP2, PBK, PCDH17, PCNA, PCP4, PCSK1, PCSK5, PDLIM4, PER2, PIP, PLA2G10, PLA2G7, PLAAT3, PLAAT4, PLCB4, PLIN2, PLK2, PLTP, PNN, POLA1, POLE2, POLE3, POLR2G, POSTN, PPAT, PPL, PPOX, PRC1, PRIM1, PRKDC, PRKRA, PROM1, PROS1, PRR4, PRSS23, PSCA, PSIP1, PSMB2, PTBP2, PTGDS, PTGER4, PTPRO, PTTG1, PYCARD, PZP, QPCT, RAB36, RACGAP1, RAD21, RAD23B, RAD51AP1, RAN, RANBP1, RBBP4, RBBP8, RBKS, RBP1, RERE, RFC3, RFC4, RFC5, RGS16, RIPK4, RIPOR2, RNASE4, RNASEH1, RNASEH2A, RRAD, RRM2, RSPH14, RTN1, RXRA, RYR1, S100A11, SAA4, SACS, SCG5, SCGB1A1, SCGB2A1, SCNN1B, SCO2, SDC1, SELENBP1, SELENOT, SEMA5A, SERPINA1, SERPINE2, SERPINF1, SERPINH1, SEZ6L, SFRP4, SGCE, SGPL1, SH3GL2, SHMT2, SLBP, SLC22A4, SLC26A6, SLC27A2, SLC2A10, SLC35A3, SLC38A1, SLC39A6, SLC44A4, SLC4A4, SLC7A5, SLCO3A1, SLPI, SMC1A, SMC2, SMC3, SMC4, SMS, SNRPF, SORL1, SOX4, SPACA9, SPAG5, SPAG6, SPARC, SPINK5, SPOCK1, SRM, SRPX, SRSF9, ST6GALNAC2, STAT6, STMN1, STXBP1, SUMO1, SUPT16H, SYT1, TACC2, TACC3, TACSTD2, TARS1, TBPL1, TCEAL9, TCF12, TCF21, TCN1, TDG, TEKT2, TENT4A, TF, TFF1, TFF3, TFRC, TGFBR2, TGFBR3, TGIF1, TGM2, TIA1, TIMELESS, TIMP1, TIMP4, TJP3, TMEFF1, TMPRSS4, TMSB15A, TNFSF10, TNS1, TOP2A, TOPBP1, TP63, TPPP3, TPX2, TRIM16, TRIM29, TRIO, TRMT1L, TROAP, TSGA10, TSPAN1, TSPAN8, TST, TTK, TUBB, TUBG1, TYMS, UBE2C, UBE2S, UCHL1, UNG, UPF3B, USP1, VAMP8, VAV3, VBP1, VILL, VNN2, WASF1, WFDC2, WNT4, WSB2, XBP1, XPOT, ZNF24, ZWINT
Column: 1479-5876-9-2-S4.XLS-Human_SCLC_Deregulated_genes-Unnamed_3
Caption: Expression Omnibus (GEO), a public functional genomics data repository. We imported data files from GSE60**4**  Additional file 4Human SCLC Deregulated Genes  Click here for file

Paper: PMC3022727
